Paper: PMC7331474
Source: Rummagene, which extracts columns of genes from supplementary tables. Genes are given as human symbols even where the study used another organism, and not in the table's order.

Column: medscimonit-26-e922070.nxml--Gene
Caption: 5 most significant DEGs among the GSE75037, GSE85716 and GSE118370 datasets are presented in **Table 4**  The most significant 5 uDEGs and 5 dDEGs in GSE75037, GSE85716, and GSE118370 datasetsSPINK1HS6ST2TOX3CPMSMBCD300LGFLJ34503SLC19A3FABP4SLC6A4
Genes (9): CCNB1, CDK1, CHEK1, GAPDH, MKI67, PECAM1, RRM2, SPP1, TOP2A

Column: medscimonit-26-e922070.nxml--Gene_symbol
Genes (11): AGER, CLDN18, CST1, EEF1A2, FABP4, GCNT3, ITLN2, MMP11, OCA2, SACK1A, SFTPA1

Column: medscimonit-26-e922070.nxml--GSE85716
Genes (10): AGER, CD1A, CLDN18, FAM107A, GLB1L3, SLC6A4, SOSTDC1, TMPRSS4, TUBB3, XAGE1A

Column: medscimonit-26-e922070.nxml--Unnamed_6
Genes (9): CD300LG, CP, FABP4, HS6ST2, MSMB, SLC19A3, SLC6A4, SPINK1, TOX3
